Gene lists read by software from the paper's tables and supplementary files (Rummagene). Names were converted to human gene symbols, whatever the organism studied; row order is not kept.

Genes (43): AQP7, ARF4, CACNG2, CAMK2B, CELA1, CHMP4C, CHN1, CLDN15, COA5, CRYGB, DND1, EIF1B, FAM131A, FRMD3, GJC3, GPX6, GSK3B, HSD11B2, IL16, INSM2, IVD, KLF13, KRTAP11-1, LBX2, LPAR5, MAPK1, MBD3, MPC1, NAGK, NOL7, PHACTR3, POLR2L, PRDM6, PRDX3, RPL32, RUVBL2, SELENOM, SLC25A42, STOML3, TADA2B, TLX1, TMEM11, ZAR1
Column: Data_Sheet_1.xlsx-p_value_0_05-gene; Data_Sheet_1.xlsx-p_value_0_05_log2_2-gene

Genes (37): ATP4B, CCL25, CCS, CLEC11A, DMRT1, DMRTA1, ESX1, FAHD2A, FBXL12, GALNT3, GDF5, GTF2H3, HAVCR1, HCCS, ING5, KCNK12, MIP, MTRF1L, MTX2, OIP5, PARVA, PLSCR5, PRSS57, RNF32, RRAGA, SHISA9, SOST, SOX17, STUB1, TAGLN2, TMEM42, TRIM62, TSPAN31, VDR, XKRX, ZNF576, ZNF821
Column: Data_Sheet_2.xlsx-p_value_0_05-gene; Data_Sheet_2.xlsx-p_value_0_05_log2_2-gene

Genes (20): AQP7, ARF4, CAMK2B, CLDN15, CRYGB, GJC3, GPX6, INSM2, KLF13, KRTAP11-1, MAPK1, NAGK, PRDX3, RPL32, RUVBL2, SELENOM, SLC25A42, STOML3, TLX1, ZAR1
Column: Table_3.docx-0-Gene

Genes (19): CCL25, CCS, CLEC11A, ESX1, FBXL12, GALNT3, HCCS, ING5, KCNK12, MTX2, OIP5, PRSS57, STUB1, TAGLN2, TMEM42, TSPAN31, XKRX, ZNF576, ZNF821
Column: Table_4.docx-0-Gene

Paper: PMC11273328
